Paper: PMC11840098
Gene lists read by software from the paper's tables and supplementary files (Rummagene). Names were converted to human gene symbols, whatever the organism studied; row order is not kept.

Column: 41598_2025_90466_MOESM1_ESM.xlsx-Supplementary_Table_6-Supplementary_Table_6_Forward_and_Reverse_primer_sequences_used_for_qPCR
Genes (18): TNF, TLR2, IL10, H3-3A, CXCL1, BAX, IFNG, NOS2, ACTB, ARG1, CASP9, CXCL8, IL17A, CASP3, CXCL2, IL6, IL1B, MRC1
